Paper: PMC9187084
Gene lists read by software from the paper's tables and supplementary files (Rummagene). Names were converted to human gene symbols, whatever the organism studied; row order is not kept.

Column: pcbi.1010180.s013.xlsx-S12_Table-Unnamed_1
Caption: a model including the 30 genes annotated to MTX in DrugBank (S45B Fig and **S12 Table**)  DrugBank genes annotated to Methotrexate (MTX).Genes annotated to Methotrexate in DrugBank. The type of interaction is described in the column Mechanism.(XLSX)  Click here for additional data file
Genes (35): ATIC, SLC36A1, ABCB1, FPGS, ABCC11, PGD, SLC22A8, SLC16A1, SLCO1B1, DHFR, FOLR2, TYMS, GGH, MTHFR, SLCO4C1, ABCC4, SLCO3A1, ABCG2, SLC15A1, SLCO1C1, ABCC1, AOX1, SLCO1B3, ABCC3, SLC19A1, ALB, FOLR1, SLC22A11, CYP3A4, ABCC10, SLC22A6, SLCO1A2, ABCC2, SLC46A1, SLC22A7
